Gene lists read by software from the paper's tables and supplementary files (Rummagene). Names were converted to human gene symbols, whatever the organism studied; row order is not kept.

Genes (12): CCR7 CD27 CD40 CD40LG CD86 IL13 IL17A IL2 IL4 IL6 IL7R TNFRSF9
Column: EMMM-14-e15687-s008.xlsx-Source_Data_Figure_5-Unnamed_50
Caption: Source Data for Figure 5  Click here for additional data file

Genes (12): CCR7 CD27 CD40 CD40LG CD86 IL13 IL17A IL2 IL23A IL4 IL6 TNFRSF9
Column: EMMM-14-e15687-s002.xlsx-Source_Data_Figure_4-Unnamed_50
Caption: Source Data for Figure 4  Click here for additional data file

Paper: PMC9449601
